Paper: PMC5726860
Gene lists read by software from the paper's tables and supplementary files (Rummagene). Names were converted to human gene symbols, whatever the organism studied; row order is not kept.

Column: v1.xml-Table_1-abbr; v1.xml-Table_2-targets
Genes (6): FABP4, ADRB2, GRIK1, IGF1R, ADA, MAPK1
